Source: Rummagene, which extracts columns of genes from supplementary tables. Genes are given as human symbols even where the study used another organism, and not in the table's order.

Genes (241): TREX2, CHAF1B, MAGEB3, ZBTB21, RWDD2B, KRTAP27-1, ZMYM3, MAGEH1, WNK3, IL2RG, LTN1, NOX1, CENPI, CHM, CCDC120, OR5J2, ALAS2, GNL3L, PCDH19, OR5AS1, ZC4H2, LIPI, CSTF2, RPL34, NAP1L3, ATP6V1G3, KLHL4, ATP5PF, RCAN1, SH3BGRL, FGF16, BTK, HTR2C, MAGIX, PPP1R3F, SIM2, FOXO4, LPAR4, OR5I1, FAM133A, APEX2, DONSON, PRAF2, FOXR2, GART, ADORA1, FAM120C, OLIG1, DOP1B, USP11, TMEM183A, TIAM1, CCDC152, ZNF275, CACNA1F, OR4K5, NRIP1, SLC5A2, CHODL, USP16, OR8K5, SMIM11, ACTRT1, TSR2, APOOL, CCT8, PRR32, ADAMTS1, MAGT1, COX6A2, KRTAP26-1, HAUS7, UMODL1, REPS1, CRYZL1, MED12, MYOG, PAGE2B, BGN, WDR45, GRIK1, OR5D18, PAXBP1, UPRT, NR0B1, PDZD2, USP51, MMP2, PBDC1, SRPX2, ZFP92, ICOSLG, JAM2, ZC3H12B, NPTX2, CXorf65, HSPA13, P2RY10, CFAP298, ERG, SOD1, TENT5D, SYP, PNCK, TMEM35A, OPA1, ATP7A, OSTC, CLDN14, KLF8, SON, B3GALNT2, SERPINE2, HSF2BP, APP, XKRX, SCAF4, POF1B, DMD, AMELX, DUSP9, USP25, KCNJ15, SELENOP, SLC24A4, TAF9B, KCNE2, BACH1, DNAJC28, TTC3, CNTNAP5, VSIG4, PTPN1, TFE3, CLDN17, C21orf140, PFKFB1, KRTAP7-1, THG1L, C2CD2, LAS1L, TEX36, OR10AG1, MORC3, OR12D3, IGSF5, WDR4, PSMA5, IL1RAPL1, LPCAT2, DISC1, OR4P4, SHOX, CLDN23, GNG4, SYNJ1, TMPRSS15, LRCH2, DCAF12L2, KIT, MSN, DIAPH2, CYP2D6, EVA1C, ABCB7, MCHR2, KRTAP24-1, OFD1, CCDC22, RIPPLY3, TSPAN6, ADAMTS5, ZNF711, GJB1, PIGP, SNX12, TRMT2B, TMEM47, HEPH, ARL13A, CLDN8, ARMC5, CAPNS2, GPR174, SAMSN1, GPKOW, GPM6B, KCNJ6, ZNF157, ROBO1, MAGED2, CBR3, FOXP3, PHF8, RRP1B, LSM11, ARHGAP6, ITM2A, ADAM19, OPHN1, RIPOR3, FGD1, ATP2B3, ATP13A5, SETD4, UBD, OR1J2, IL13RA2, TNMD, PRICKLE3, CYSLTR1, HLCS, DSCAM, TAF7L, MYLK4, OR6C4, CCNQ, PDE9A, STARD8, SLC16A7, ZDHHC15, DRP2, KRTAP8-1, AR, SOX30, PGK1, TIMM8A, ROBO2, SERPINI1, GABBR1, COX6C, OR5D16, OR9G4, PLP2, PRDM15, TBCE, ECT2L, GBE1, COX7B, VPS26C, SLC6A2
Column: pone.0148565.s001.xlsx-Table_B-Unnamed_8
Caption: identified from samples of 1X08F1, 1X10, 1X09F1, 1X87F1, and 1X68, respectively (Table A in **S1 File**)  Supporting tables.CNVRs detected in the study (Table A). Information of genes in the identified CNVRs (Table B). Gene ontology (GO) analysis of genes in identified CNVRs (Table C). Pathway analysis of genes in identified CNVRs (Table D). Previously reported QTLs overlapping with identified CNVRs (Table E). Comparison between identified CNVRs and those reported in other pig CNVR papers (Table F). Special CNVRs and gene information in this study compare with other studies (Table G). Information of CNVRs in different populations (Table H). Information of genes in the CNVRs of large litter size Xiang pig (Table I). Information of genes in the CNVRs of small litter size Xiang pig (Table J). Information of genes in the CNVRs of Kele pig (Table K). Information and the primers used in qPCR analysis of the 26 CNVRs chosen to be validated (Table L).(XLSX)  Click here for additional data file

Genes (118): CYSLTR1, PDZD2, HTR2C, RPL34, PRAF2, IL13RA2, LAS1L, ZNF275, ZNF711, IL2RG, TSR2, ZMYM3, GJB1, SYP, HSF2BP, PGK1, STARD8, MAGEH1, HEPH, MED12, USP11, GPKOW, OPA1, APOOL, KLF8, MAGIX, PSMA5, TEX36, PLP2, ALAS2, PDE9A, ATP2B3, SH3BGRL, P2RY10, RRP1B, ARHGAP6, ATP6V1G3, FOXO4, USP25, SERPINE2, AR, COX6C, ATP13A5, BGN, MAGEB3, CHM, WDR45, SNX12, OPHN1, PBDC1, CCNQ, DUSP9, WNK3, FOXP3, CCDC22, NPTX2, PTPN1, OR9G4, FAM120C, PRICKLE3, PNCK, ICOSLG, PRR32, TFE3, KLHL4, HAUS7, ITM2A, FGF16, DMD, APEX2, AMELX, VSIG4, UPRT, TMEM47, DIAPH2, ZC4H2, ZNF157, GNL3L, CXorf65, TAF9B, ZDHHC15, MSN, USP51, GNG4, POF1B, LRCH2, MAGED2, SLC24A4, DCAF12L2, TENT5D, ECT2L, PAGE2B, CACNA1F, RIPOR3, TREX2, NR0B1, REPS1, B3GALNT2, MAGT1, MCHR2, ZC3H12B, FGD1, GPR174, CCDC120, FOXR2, ACTRT1, COX7B, OSTC, LPAR4, IL1RAPL1, PPP1R3F, ABCB7, PHF8, ZFP92, ATP7A, PFKFB1, TBCE, WDR4
Column: pone.0148565.s001.xlsx-Table_G-Unnamed_8

Genes (13): COX6C, OR1J2, MYOG, PSMA5, TEX36, TMEM183A, ADORA1, NPTX2, IGSF5, SLC24A4, PDZD2, DISC1, OR9G4
Column: pone.0148565.s001.xlsx-Table_I-Unnamed_2

Genes (141): ROBO2, USP51, GPR174, SCAF4, MAGT1, GRIK1, DUSP9, ZNF275, OPA1, ZBTB21, KRTAP27-1, MAGED2, IL1RAPL1, CRYZL1, JAM2, MCHR2, ZMYM3, USP11, HEPH, LIPI, ATP13A5, KCNE2, OR6C4, GNL3L, LPCAT2, SOX30, SLC5A2, CYSLTR1, KLF8, USP16, MED12, SMIM11, SOD1, THG1L, LSM11, OPHN1, KRTAP8-1, DSCAM, CXorf65, C2CD2, ZNF157, ABCB7, TMPRSS15, UMODL1, BACH1, ATP2B3, ADAMTS5, CLDN8, PRDM15, HSF2BP, PBDC1, RPL34, HSPA13, ATP6V1G3, ZFP92, FGD1, VSIG4, AR, RRP1B, TAF9B, MSN, RCAN1, LAS1L, KRTAP24-1, KRTAP7-1, ROBO1, P2RY10, PFKFB1, TSR2, ZDHHC15, UPRT, OLIG1, HAUS7, NRIP1, CHODL, SAMSN1, SH3BGRL, ALAS2, GBE1, GJB1, COX7B, APP, NR0B1, CLDN17, ADAMTS1, TREX2, TIAM1, IL2RG, FAM120C, PHF8, CCT8, DIAPH2, SNX12, RWDD2B, ICOSLG, ECT2L, DNAJC28, MYLK4, COX6A2, PNCK, LTN1, USP25, DONSON, TMEM47, PRR32, C21orf140, ZC3H12B, LPAR4, DCAF12L2, MAGEH1, APEX2, SON, BGN, REPS1, MAGEB3, SERPINE2, STARD8, ATP7A, ZC4H2, FOXO4, WDR4, KRTAP26-1, ATP5PF, FGF16, ADAM19, ITM2A, PGK1, DMD, TENT5D, PAGE2B, CCNQ, FOXR2, PDE9A, GART, MMP2, WNK3, ARMC5, CAPNS2, OSTC, SLC6A2, CNTNAP5
Column: pone.0148565.s001.xlsx-Table_J-Unnamed_2

Paper: PMC4740446
